Paper: PMC5523061
Source: Rummagene, which extracts columns of genes from supplementary tables. Genes are given as human symbols even where the study used another organism, and not in the table's order.

Column: oncsis201728x1.docx-0-Transcription_factors
Caption: Click here for additional data file
Genes (6): MYC, ZNF263, E2F6, MAZ, REST, MXI1
